Gene lists read by software from the paper's tables and supplementary files (Rummagene). Names were converted to human gene symbols, whatever the organism studied; row order is not kept.

Genes (754): AADAC, AARS2, ABAT, ABCA1, ABCD3, ABL2, ABR, ACOT4, ACP2, ACP5, ACSL1, ACTR1A, ADA2, ADAM19, ADAM28, ADAMTS2, ADAP2, ADGRD1, ADGRE2, ADORA2B, ADRB2, AGA, AIF1, AKIP1, ALDH1A1, ALDH1A2, ALDH3B1, ALOX5, ALOX5AP, AMPD3, ANKRD44, ANKS6, ANOS1, ANTXR1, ANXA4, AOX1, AP1S2, AP2A2, AP2S1, AP5S1, APBB1IP, APH1B, APLP2, APOC1, APOE, ARHGAP18, ARHGAP20, ARHGAP28, ARHGAP44, ARHGAP45, ARHGAP9, ARHGDIB, ARHGEF6, ARPC1B, ARRB1, ARRB2, ARRDC4, ARSA, ARSB, ASAH1, ASF1A, ASGR1, ASPHD2, ASPM, ATG16L2, ATG7, ATM, ATOX1, ATP2A3, ATP6V0D1, ATP6V0E1, ATP8A1, ATP8B3, AVPI1, B4GALT7, B9D1, BASP1, BAX, BDKRB1, BEAN1, BEND6, BIN1, BIRC5, BIVM, BLOC1S2, BLVRA, BLVRB, BNC1, BNC2, BNIP3, BST1, BTG1, BTN3A2, BUB1, C11orf65, C19orf25, C1QA, C1QB, C1QC, C1orf162, C2, C3AR1, C5AR1, CACNA2D1, CADM3, CALB2, CALHM6, CANX, CARD16, CARNS1, CASP1, CAVIN2, CCDC80, CCDC88A, CCL4, CCL5, CCNA2, CCNB1, CCNB2, CCND2, CCR1, CD14, CD163, CD163L1, CD2, CD209, CD247, CD28, CD300A, CD300LF, CD36, CD3D, CD44, CD48, CD52, CD53, CD74, CD80, CD83, CD84, CD86, CD8A, CDC25B, CDC25C, CDC42, CDCA2, CDK1, CDK6, CDKN3, CEBPA, CELF2, CENPE, CENPF, CENPI, CENPU, CEP135, CEP55, CFD, CFI, CHLSN, CHN2, CHST13, CISD2, CLEC4A, CLEC7A, CMBL, CMKLR2, COL4A6, COLEC12, COMMD9, COPZ2, CORO1A, COTL1, CPEB4, CPQ, CPVL, CR1, CRACR2A, CRAT, CREB3L2, CREBRF, CREG1, CROT, CRYL1, CSF1R, CSF2RB, CST7, CSTA, CTSB, CTSC, CTSD, CTSH, CTSL, CTSZ, CUL4A, CUX1, CXCL12, CYB561A3, CYB5R4, CYBB, CYBC1, CYP2S1, CYP39A1, CYP4V2, CYRIA, CYSLTR1, CYTH4, CYTIP, DAB2, DAPK1, DCN, DCP2, DEF8, DELE1, DENND1C, DEPDC1, DHRS3, DHRS7, DIAPH3, DIPK1A, DLGAP5, DMXL2, DNAJC12, DNAJC15, DNAJC22, DNASE1L1, DOCK10, DOCK11, DOCK2, DOCK8, DOK2, DOK3, DPH5, DPP4, DPP6, DPYD, DPYSL2, DSC3, DST, DTL, DTNA, DUSP3, ECM1, EEIG2, EID2B, EIF5A2, EMB, EMILIN2, EMP3, ENG, ENOX2, ENPP3, EPB41L3, ERAP2, ERC2, EVI2A, EVI2B, F13A1, FABP3, FAM110B, FAM20A, FAM20C, FAXDC2, FBLN1, FBP1, FCER1G, FCGR2A, FCGR2B, FCGR2C, FCGR3B, FCGRT, FCMR, FCN1, FCRL3, FCRLB, FGD2, FGF1, FGL2, FGR, FKBP5, FLVCR2, FN1, FOLR2, FOS, FOXP1, FPR1, FPR3, FRAS1, FUCA1, FUCA2, FXYD2, FXYD5, FYB1, G6PC3, GAB3, GALC, GALM, GALNT15, GARIN4, GAS2L1, GAS2L3, GAS7, GDPD5, GHR, GID4, GIN1, GK, GLB1L, GLIPR1, GLIPR2, GLMP, GLRX, GLT1D1, GLUL, GM2A, GMFG, GNG2, GPC6, GPNMB, GPR137B, GPR183, GPR34, GPR65, GPR84, GPX8, GRIK3, GRK6, GRN, GSDME, GSPT2, GSTO1, GTSF1, GYPC, GZMA, GZMK, HAMP, HCAR3, HCK, HCLS1, HDAC8, HELQ, HEXA, HEXB, HFE, HLA-DMA, HLA-DMB, HLA-DOA, HLA-DPA1, HLA-DPB1, HLA-DQA1, HLA-DQB1, HLA-DRA, HLA-DRB4, HMMR, HMOX1, HNMT, HOXA2, HOXA3, HOXC10, HPCAL1, HPS1, HS3ST2, HSD17B11, HSPA6, HTRA4, IFFO1, IFI27L2, IGF2BP3, IGFBP6, IGSF1, IGSF6, IKZF1, IL10RA, IL1B, IL1R2, IL2RA, IL7R, IQGAP2, IRAG2, IRAK3, IRF8, ISCA2, ITGA5, ITGAL, ITGAM, ITGAX, ITGB2, ITGB3, ITGB5, ITK, JKAMP, JPH1, KBTBD4, KCNAB2, KDELR3, KHDC1, KIAA1586, KIF11, KIF20A, KIF4A, KIFC1, KLF2, KLF9, KLHL6, KLRB1, KRT4, KYNU, LAIR1, LAMP1, LAMP2, LAPTM5, LCP1, LCP2, LFNG, LGALS1, LHFPL2, LILRA2, LILRA5, LILRB2, LIN7B, LIPA, LOXL3, LOXL4, LPXN, LRP1, LRRN4, LST1, LXN, LY86, LY96, LYN, LYPLAL1, LYZ, MACROH2A1, MAF, MANBA, MARCKS, MARCO, MARVELD1, MCTP1, MDFIC, ME1, ME2, MED7, MELTF, MFAP3L, MFSD1, MICAL1, MILR1, MKI67, MLLT11, MMD, MMP14, MMP19, MNDA, MOXD1, MPEG1, MPI, MPP1, MRC1, MS4A4A, MS4A6A, MS4A7, MSR1, MT1E, MT1F, MT1G, MT1H, MT1HL1, MT1X, MT2A, MTSS1, MYO1F, MYO5A, MYO7A, MYRF, NAAA, NAGA, NAGK, NAGLU, NAGPA, NCAPG, NCF4, NCKAP1L, NCOR2, NDST2, NEBL, NEIL3, NINJ1, NKG7, NLRP1, NLRP3, NLRX1, NOD2, NPC2, NPL, NR1H3, NRIP3, NTAN1, NUDT1, NUDT18, OAZ1, OLR1, OSCAR, OSM, OSTF1, OSTM1, OTUD1, P2RX5, P2RY10, P2RY8, P4HB, PAPPA, PAPSS2, PARP11, PARPBP, PARVB, PARVG, PCBD2, PCED1B, PCOLCE2, PCTP, PCYT1A, PDE4A, PDE4DIP, PDPN, PFKFB4, PGAP4, PGBD1, PHACTR1, PHF19, PIAS2, PIEZO2, PIK3AP1, PIK3R5, PILRA, PIMREG, PIN1, PLA2G2A, PLA2G4C, PLAC8, PLAGL1, PLB1, PLCL2, PLD3, PLEK, PLPPR1, PLXDC2, PLXNC1, PMP22, POLR2L, POU2F2, PPP1R3E, PPP4R4, PREX1, PRIM1, PRKACB, PRKCA, PRKCB, PROCR, PROS1, PRR11, PRR9, PRSS23, PSAP, PTGDR, PTGER2, PTGER4, PTGIS, PTGR3, PTPN22, PTPRC, PTPRO, PYCARD, PYROXD2, RAB20, RAB31, RAB5C, RAB7B, RAB8B, RABGAP1L, RAC2, RAP1GDS1, RASGEF1B, RASSF2, RASSF4, RBFOX1, RBM3, RCSD1, RGL1, RGS1, RGS2, RGS4, RHOBTB2, RIN3, RIOK2, RNASE2, RNASE6, RNASEL, RNF130, RNF141, ROR1, RPS27L, RRM2, RTN1, RXRA, S100A8, S100A9, SACK1D, SAMD5, SAMSN1, SAP30, SASH3, SBSPON, SCARB1, SCPEP1, SDC1, SDS, SELL, SELPLG, SERPINA1, SFXN3, SH3BGRL, SH3BGRL3, SH3GL3, SH3KBP1, SH3TC1, SHCBP1, SHKBP1, SIGLEC1, SIRPA, SKA2, SKAP2, SLA, SLAMF7, SLAMF8, SLC11A1, SLC12A8, SLC16A3, SLC22A15, SLC29A3, SLC2A3, SLC2A5, SLC30A1, SLC31A2, SLC35E4, SLC36A1, SLC38A10, SLC38A6, SLC38A7, SLC39A8, SLC46A3, SLC49A3, SLC7A7, SLC7A8, SLC8A1, SLCO2B1, SMAP2, SMCO4, SMPDL3A, SNCA, SNF8, SNUPN, SNX10, SNX17, SNX8, SOWAHA, SP140, SPC24, SPN, SPRED1, SRA1, SRGN, SRSF3, ST3GAL5, ST8SIA1, STAB1, STON2, SULF2, SVEP1, SYNRG, TACC1, TAGAP, TAOK3, TBC1D1, TBC1D8B, TCEAL8, TCIRG1, TENM2, TFDP1, TFEC, TGFB1, TGFBI, THY1, TIMM10B, TIMP2, TLR2, TLR8, TM6SF1, TMEM154, TMEM176A, TMEM176B, TMEM255A, TMEM37, TMEM70, TMT1A, TNFSF8, TNIK, TOP2A, TPCN2, TPK1, TPP1, TRAPPC1, TREM1, TRIM59, TRIM6, TSC22D3, TSPAN4, TSPO, TTYH3, TUBGCP5, TULP2, TYMP, TYROBP, UBASH3B, UCHL1, UPRT, USP15, UTS2, VAMP5, VAT1, VAV1, VMO1, VPS25, VPS33A, VSIG10L, VSIG4, VSIR, WAS, WIPF1, XCL1, XRCC4, XXYLT1, ZC3H12D, ZFHX4, ZFP37, ZMAT3, ZMAT5, ZMIZ1, ZNF519, ZNF526, ZNF548, ZNF784, ZNF85
Column: JEM_20180765_TableS1.xls-Table_S1-Unnamed_2
Caption: Tables S1-S6 (XLSX)

Genes (750): AARS2, ABCA1, ABHD6, ABI3BP, ABR, ACAA2, ACP2, ACP5, ACSL1, ADA2, ADAM19, ADAMTS14, ADAMTS2, ADAP2, ADGRD1, ADGRE2, AIF1, AKAP13, ALDH1A1, ALDH3B1, ALDOC, ALG1, ALG14, ALOX5, ALOX5AP, ALPK2, AMPD3, ANKRD37, ANKRD44, ANOS1, ANTXR1, ANTXR2, ANXA6, AP1S2, AP2A2, AP2S1, APBB1IP, APOA1, APOBEC3C, APOBEC3G, APOC1, APOE, ARHGAP18, ARHGAP24, ARHGAP45, ARHGAP9, ARHGDIB, ARHGEF6, ARRB1, ARRB2, ARRDC4, ARSA, ARSB, ASAH1, ASF1A, ATG16L2, ATG7, ATL1, ATOX1, ATP6V0D1, ATP8A1, AURKA, AVPI1, B4GALT7, BASP1, BAX, BCAT1, BCL11B, BICC1, BIN1, BIRC5, BIVM, BLVRA, BLVRB, BMP1, BNC1, BNC2, BST1, BTG1, BTN3A2, C1QA, C1QB, C1QC, C1orf162, C3AR1, C5AR1, CABYR, CACNA2D4, CADM3, CALB2, CALHM2, CALHM6, CAMK1, CANX, CARD16, CASP1, CAVIN2, CCDC121, CCDC80, CCDC88A, CCL5, CCNA2, CCND2, CCR1, CCRL2, CD14, CD163, CD2, CD209, CD28, CD300A, CD300LF, CD3D, CD3E, CD48, CD52, CD53, CD72, CD74, CD80, CD83, CD84, CD86, CD8A, CD99, CD99L2, CDC42, CDH11, CDH2, CDK6, CEBPA, CELF2, CFD, CHN2, CHST11, CHST13, CIDEB, CISD3, CLEC4A, CLEC7A, CLHC1, CMBL, CNNM2, CNRIP1, COL1A1, COL1A2, COL3A1, COL4A4, COL5A1, COL5A2, COL6A1, COLEC12, COMMD8, COPZ2, CORO1A, COTL1, COX7B, CPQ, CPVL, CR1, CREBL2, CREBRF, CREG1, CRYL1, CSF1R, CSMD2, CST3, CST4, CST7, CSTA, CTNS, CTSB, CTSC, CTSD, CTSH, CTSL, CTSZ, CUX1, CXXC5, CYB5R4, CYBB, CYP27A1, CYP2U1, CYP39A1, CYRIA, CYSLTR1, CYTH4, CYTIP, DAB2, DAPK1, DCHS1, DCN, DDIT3, DHRS2, DHRS3, DIPK1A, DMXL2, DNAJC12, DNAJC15, DNASE1L1, DOCK10, DOCK11, DOCK2, DOCK4, DOCK8, DOK2, DOK3, DPP4, DPP6, DPYSL2, DSC3, DST, DTNA, DYNC2H1, DZIP1L, ECM1, EEIG2, EGR2, EIF1, EMB, EMILIN2, EMP3, ENG, ENPP2, ENPP5, ENTPD1, EPB41L3, ERAP2, EVI2A, EVI2B, EXOSC9, F13A1, FABP3, FAM124A, FAM20A, FAM20C, FAM81B, FAR2, FBN1, FBP1, FBXL17, FCER1G, FCGR2A, FCGR2B, FCGR2C, FCGR3B, FCGRT, FCMR, FCRLB, FDXR, FERMT3, FGL2, FGR, FKBP15, FN1, FNIP2, FOLR2, FOS, FOSB, FOXP1, FPR1, FPR3, FRMD4A, FUCA1, FXYD5, FYB1, GAB3, GADD45B, GALC, GALM, GALNT10, GAS2L3, GAS7, GASK1B, GBGT1, GDPD5, GHR, GIMAP2, GIMAP6, GJA3, GLB1L, GLIPR1, GLIPR2, GLMP, GLRX, GLUL, GM2A, GMFG, GNAI2, GNB4, GNG2, GNLY, GNS, GPNMB, GPR137B, GPR183, GPR34, GPR65, GPR84, GPSM3, GPX8, GRK2, GRN, GSDME, GSPT2, GSTO1, GTPBP8, GTSF1, GUCY1A2, GUF1, GUSB, GYPC, GZF1, GZMA, GZMK, HAMP, HAS1, HAVCR2, HCAR3, HCK, HCLS1, HERC3, HEXA, HEXB, HFE, HLA-DMB, HLA-DPA1, HLA-DPB1, HLA-DQA1, HLA-DQB1, HMMR, HMOX1, HNMT, HOXA4, HOXC6, HPCAL1, HS3ST3B1, HSD17B1, HSD17B11, HSPA6, ICAM2, ID2, IDH1, IFFO1, IFNG, IGFBP4, IGFBP6, IGSF6, IKZF1, IL10RA, IL12RB1, IL1B, IL21R, INPP5F, IQGAP2, IQSEC1, IRAG2, IRAK3, IRF8, ISCA2, ITGA4, ITGA5, ITGAL, ITGAM, ITGAX, ITGB2, ITGB3, ITK, JAK3, JARID2, KCNAB2, KCNE3, KDELR3, KIAA0930, KIF11, KIF20A, KLF2, KLF9, KLHDC8B, KLHL6, KLRB1, KRT4, LAIR1, LAPTM5, LCK, LCP1, LCP2, LGMN, LHFPL2, LILRA5, LILRB1, LILRB2, LILRB4, LIN7B, LIPA, LOXL3, LPAR6, LPCAT2, LPXN, LRCH2, LRP1, LRRC73, LRRN4, LRRTM1, LST1, LUM, LY86, LY96, LYPLAL1, LYZ, MACROH2A1, MAF, MAFB, MAN1C1, MAN2B1, MANBA, MAP1A, MAPKAP1, MAPRE2, MARCKS, MARCO, MARVELD1, MCOLN1, MDFIC, ME1, ME2, MED7, MEF2C, MFNG, MFSD1, MICAL1, MILR1, MLLT11, MMP14, MMP19, MNDA, MPEG1, MPHOSPH6, MPP1, MRC1, MRC2, MS4A1, MS4A4A, MS4A6A, MS4A7, MSR1, MTSS1, MVB12B, MXRA8, MYO1F, MYO5A, MYO7A, MYRF, N4BP2L1, NAAA, NAGA, NAGK, NAGPA, NANOS1, NAP1L3, NAP1L5, NCF2, NCF4, NCOR2, NDN, NDST2, NEBL, NEIL2, NKG7, NLRP1, NLRP3, NLRX1, NPC2, NPL, NPY, NR1H3, NREP, NRP1, NRXN3, NTAN1, NUDT1, NUDT6, OLFML3, OLR1, OSCAR, OSM, OSTM1, P2RY8, PAG1, PAPPA2, PAPSS2, PARP11, PARPBP, PARVB, PARVG, PBX3, PCED1B, PCOLCE2, PCTP, PDE4A, PDE4B, PDE4DIP, PDK2, PDPN, PECAM1, PER1, PFKFB4, PHACTR1, PHF19, PIEZO2, PIK3AP1, PIK3R1, PIK3R5, PILRA, PKIA, PLAC8, PLAGL1, PLBD1, PLCL2, PLD3, PLEK, PLTP, PLXNC1, PLXND1, PMP22, PNPLA6, PODN, PPARG, PPM1M, PPM1N, PPP1R3E, PRICKLE2, PRKACB, PRKCB, PROCR, PRR5, PRR9, PSAP, PSMG4, PTGIS, PTGR3, PTPN22, PTPN7, PTPRC, PVRIG, PYCARD, PYROXD2, QKI, QTGAL, RAB31, RAB36, RAB38, RAB5C, RAB7B, RABGAP1L, RAC2, RASGEF1B, RASGRP2, RASSF2, RASSF4, RASSF5, RBM43, RBP4, RBPMS2, RCAN2, RCSD1, RFLNB, RGL1, RGS1, RGS2, RGS4, RHOBTB1, RHOBTB2, RHOU, RIN3, RIPOR2, RNASE1, RNASE2, RNASE6, RNASEL, RNF128, RNF13, RNF130, RNF141, RNH1, RPL36A, RPS27L, RTN1, RUNX1T1, S100A12, S100A8, SAMD5, SAMSN1, SASH3, SCARB1, SCIN, SCPEP1, SDCCAG8, SDS, SEC23A, SELL, SELPLG, SEMA6D, SERPINA1, SERPINE1, SFMBT2, SFXN3, SGSH, SH3BGRL3, SH3KBP1, SH3TC1, SHKBP1, SIDT2, SIGLEC1, SIGLEC7, SIRPA, SKAP2, SLA, SLAMF8, SLC11A1, SLC12A8, SLC15A3, SLC16A1, SLC16A3, SLC16A4, SLC16A7, SLC22A15, SLC25A43, SLC29A3, SLC2A13, SLC2A3, SLC2A5, SLC30A2, SLC31A2, SLC35E4, SLC38A6, SLC38A7, SLC39A9, SLC7A7, SLC8A1, SLCO2B1, SMAP2, SMCO4, SMPDL3A, SNF8, SNX21, SNX8, SOAT1, SPARC, SRA1, SRGAP2, SRGN, SSC5D, SSH2, ST3GAL5, ST6GALNAC3, ST6GALNAC5, STAB1, STON1, STRADB, STX2, SUCNR1, SULF2, SUSD3, SYK, SYNGR1, TACC1, TAGAP, TAOK3, TARP, TBC1D1, TBC1D2, TCEAL2, TCEAL8, TCIRG1, TET1, TFEC, TGFB1, TGFBI, THY1, TIMP2, TLE4, TLR2, TLR8, TM6SF1, TMEM107, TMEM154, TMEM176A, TMEM176B, TMEM200A, TMEM37, TMEM70, TMEM86A, TMT1A, TNFRSF11A, TNFSF13B, TNFSF4, TNFSF8, TNIK, TP53, TPCN2, TPK1, TPP1, TRAM1L1, TRAPPC11, TREM1, TREM2, TRPV2, TSC22D3, TSPAN33, TSPAN4, TTYH3, TUBB4A, TXNDC15, TXNRD2, TYMP, TYROBP, ULK2, VAMP5, VAT1, VAV1, VCAN, VIM, VMO1, VPS13C, VSIG4, VSIR, WAS, WDR41, WIPF1, WNT5A, XCL1, XRCC4, XYLT1, YIF1B, YME1L1, ZBED11, ZBTB3, ZC3H12D, ZEB2, ZFP69, ZFYVE16, ZMAT3, ZNF331, ZNF45, ZNF548, ZNF555, ZNF589, ZNF597, ZNF844
Column: JEM_20180765_TableS1.xls-Table_S2-Unnamed_2
Caption: Tables S1-S6 (XLSX)

Genes (14): ANXA2, AOX1, CDH6, DOCK5, ENAH, NEBL, PAPPA, PLCE1, RNF40, SLC39A8, TAS2R14, TMEM255A, UTP18, XDH
Column: JEM_20180765_TableS1.xls-Table_S3-Unnamed_2
Caption: Tables S1-S6 (XLSX)

Genes (294): ABLIM3, ADAMTS9, AGPAT4, ALDOC, ANG, ANGPTL4, APOL1, APOL2, ARL14EPL, ARRDC3, ASPH, ATOSB, B4GALT1, BCL6, BHLHE40, BIRC3, BMF, BNIP3, BTG1, BTG2, BTN3A1, C3, CA12, CA9, CALB1, CALR, CCL20, CD109, CD40, CD44, CD47, CD55, CD68, CD9, CDA, CDCP1, CES1, CFAP96, CFB, CIB1, CLDN10, CLEC2B, CLEC4E, CLMP, CPAMD8, CSF1, CSTB, CXCL8, CXCR4, CYB5R2, DDIT4, DENND4C, DEPP1, DNAJB6, DNAJC3, DSG2, DUSP1, ECE1, EFEMP2, EFNB1, EGLN3, ELK3, ELL2, EMP3, ENO2, ERCC5, ERO1A, ETS1, F3, FA2H, FAM110C, FAM114A1, FAM25A, FAM43A, FGD6, FNDC3B, FOS, FOSB, FRRS1, FRZB, G0S2, GALNT12, GBE1, GBP2, GBP4, GJA1, GLRX, GM2A, GMCL1, GPI, GRB7, H2BC5, HES1, HIVEP2, HMGCS1, HMOX1, HSP90B1, HSPA1A, HSPA1B, ICAM1, IDS, IER3, IFNGR2, IL1A, IL1B, IL2RG, IL32, INSIG2, IRAK2, IRF1, IRF6, ITGA2, ITGA5, ITPR1, ITPR3, JUN, JUNB, KCNK5, KCNN4, KDM7A, KIZ, KLF2, KLF6, KLF7, KLHL28, KRT16, KRT17, KRT19, KYNU, LAMA3, LAMB3, LAMC2, LAPTM5, LDLR, LGALS1, LIF, LMAN1, LOXL2, LPCAT1, LPCAT4, LRP1, LYPD3, MARCKS, MAST4, MBOAT2, MLKL, MMD, MMP1, MMP10, MORC3, MPZL2, MSMO1, MT1B, MT1X, MT2A, MTMR11, MYADM, NAMPT, NAV1, NBEAL1, NDRG1, NET1, NFKBIA, NFKBIZ, NINJ1, NPC1, NR4A1, NR4A2, NRP2, P4HA1, P4HA2, PAG1, PAQR5, PCDHB11, PDK3, PDK4, PEDS1, PFKFB3, PFKFB4, PGAP1, PGK1, PGM2L1, PI3, PITPNC1, PLAUR, PLEK2, PLEKHH2, PLIN2, PLIN3, PLOD1, PLOD2, PMEPA1, PPP1R13L, PPP1R18, PRRC1, PSD3, PTGS1, PTGS2, PTPRR, QSOX1, RASD1, RCN3, REL, RGS17, RHOB, RIN2, RNASET2, RRAS, S100P, SACK1A, SACK1B, SAT1, SCD, SDC1, SDC4, SDCBP, SEC14L2, SEC24A, SEC24D, SEMA4B, SEMA6A, SERINC1, SERPINA1, SERPINA3, SERPINB1, SERPINB3, SERPINB4, SERPINB5, SERPINE1, SESTD1, SFN, SGPP2, SHISAL1, SIK1, SLC20A1, SLC25A37, SLC28A3, SLC2A1, SLC39A10, SLC41A2, SLC43A3, SLC6A6, SLCO4A1, SMAD3, SNAI1, SNRPA1, SOD2, SOX4, SPINT1, SPOPL, SQOR, STC1, STEAP3, STS, SYNJ2, TCIM, TFPI2, TGFB1, TGM2, THBD, TIMP1, TLR2, TM4SF1, TMEM45A, TMOD1, TMPRSS4, TMSB10, TNF, TNFAIP2, TNFAIP3, TNFAIP6, TNFRSF10A, TNFRSF10D, TNFRSF11A, TNFSF10, TNIP1, TOR1AIP2, TRIB2, TSPAN13, TSTD1, TUBA4A, UBA6, VASN, VDR, VEGFA, VSIG1, WSB1, XDH, YIPF2, ZC3H12A, ZFP36, ZNF385A, ZNF432, ZNF841
Column: JEM_20180765_TableS1.xls-Table_S4-Unnamed_2
Caption: Tables S1-S6 (XLSX)

Genes (55): ANG, BDNF, CCL1, CCL11, CCL13, CCL17, CCL2, CCL24, CCL26, CCL5, CCL7, CCL8, CSF1, CSF2, CSF3, CX3CL1, CXCL10, CXCL13, CXCL5, CXCL9, EGF, FGF4, FGF6, FGF7, FGF9, GDNF, HGF, IFNG, IGF1, IGFBP1, IGFBP3, IGFBP4, IL10, IL13, IL15, IL2, IL3, IL4, IL5, IL6, IL7, KITLG, LIF, LTA, MIF, NTF3, NTF4, OSM, PIGF, SPP1, THPO, TIMP1, TNF, TNFRSF11B, TNFSF14
Column: JEM_20180765_TableS1.xls-Table_S5-Table_S5_Cytokine_profiles_of_conditioned_medium_CM_from_CAFs_in_the_control_group_or_from_CAFs_pretreated_with_SKOV3-CM_or_TGF-b1
Caption: Tables S1-S6 (XLSX)

Genes (6): BDNF, CXCL10, EGF, FGF7, IGFBP3, MIF
Column: JEM_20180765_TableS1.xls-Table_S5-Unnamed_7
Caption: Tables S1-S6 (XLSX)

Paper: PMC6400537
